Paper: PMC11337677
Gene lists read by software from the paper's tables and supplementary files (Rummagene). Names were converted to human gene symbols, whatever the organism studied; row order is not kept.

Column: openhrt-11-2-s001.docx-1-Variable_1
Genes (18): FAU, RPS16, RPS18, RPS19, RPS5, RPS20, RPS17, RPS28, PSMD1, RPS29, RPS15, RPS24, RPS21, RPS13, RPS25, RPS27, RPS26, RPS23
